Paper: PMC12470902
Source: Rummagene, which extracts columns of genes from supplementary tables. Genes are given as human symbols even where the study used another organism, and not in the table's order.

Column: jpm-15-00401.nxml-Table_2-Gene
Genes (16): AURKB, AURKC, BRCA1, CHEK2, EGFR, ERCC2, FLT3, GSTP1, IL10, IL3, MLH1, NFIL3, PARP1, PRKDC, TP53, XRCC5
